Source: Rummagene, which extracts columns of genes from supplementary tables. Genes are given as human symbols even where the study used another organism, and not in the table's order.

Genes (12): ACTL6A, BCL7A, BCL7B, BCL7C, BICRA, BICRAL, BRD9, SMARCA4, SMARCC1, SMARCC2, SMARCD1, SS18
Column: animals-14-00773.nxml-Table_1-Unnamed_0; animals-14-00773.nxml-Table_2-Comparison_PTr2-PFF

Paper: PMC10930984
